Paper: PMC12835046
Source: Rummagene, which extracts columns of genes from supplementary tables. Genes are given as human symbols even where the study used another organism, and not in the table's order.

Column: 12035_2026_Article_5692.nxml-Table_2-Gene
Genes (5): ATP7A COX17 GAPDH IL6 TSPO
